Gene lists read by software from the paper's tables and supplementary files (Rummagene). Names were converted to human gene symbols, whatever the organism studied; row order is not kept.

Genes (20): ACTN4 APOL1 ARHGAP24 ARHGDIA CD151 CD2AP COQ2 COQ6 CUBN INF2 ITGB4 LAMB2 MYO1E NPHS1 NPHS2 PDSS2 PLCE1 PTPRO TRPC6 WT1
Column: fmed-05-00098.nxml--Gene
Caption: relatives with familial FSGS has enabled the identification of numerous disease-causing podocyte genes (Table **1**)  Gene mutations linked to focal segmental glomerulosclerosis (FSGS)Slit diaphragmNPHS1NPHS2CD2APTRPC6Actin cytoskeleton and cytosolACTN4INF2MYO1EARHGAP24ARHGDIAPLCE1PTPROSyndromic conditionsWT1LXMB1tRNALEUCOQ2COQ6ITGB4PDSS2Glomerular basement membraneCD151CUBNLAMB2Function unknownAPOL1

Paper: PMC5912003
